Source: Rummagene, which extracts columns of genes from supplementary tables. Genes are given as human symbols even where the study used another organism, and not in the table's order.

Genes (1912): AAK1, AARS1, AASDHPPT, ABCC1, ABCD3, ABCE1, ABCF1, ABCF2, ABCF3, ABHD12, ABI1, ABR, ACACA, ACAD9, ACADM, ACADSB, ACADVL, ACAT1, ACBD3, ACIN1, ACLY, ACO1, ACO2, ACOT8, ACOT9, ACOX1, ACP2, ACSF2, ACSL3, ACTG1, ACTN1, ACTN4, ACTR1A, ACTR2, ACTR3, ADAM9, ADAMTSL1, ADAR, ADD1, ADH5, ADK, ADSL, ADSS2, AFG3L2, AGFG1, AGL, AGPS, AGRN, AHCY, AHNAK, AHNAK2, AHSA1, AIDA, AIFM1, AIMP1, AIMP2, AIP, AK1, AKAP12, AKAP8, AKAP9, AKR1A1, AKR1B1, AKR7A2, ALCAM, ALDH16A1, ALDH18A1, ALDH1A3, ALDH1B1, ALDH3A2, ALDH7A1, ALDH9A1, ALDOA, ANK3, ANKFY1, ANKLE2, ANKRD17, ANLN, ANP32B, ANP32E, ANXA1, ANXA11, ANXA3, ANXA4, ANXA5, ANXA6, ANXA7, AP1B1, AP1G1, AP1M1, AP2A1, AP2B1, AP2M1, AP3B1, AP3D1, AP3M1, APEX1, API5, APMAP, APP, APPL1, APPL2, ARCN1, ARF6, ARFGAP1, ARFGAP2, ARFGEF1, ARFIP1, ARFIP2, ARHGAP1, ARHGAP18, ARHGAP29, ARHGAP35, ARHGDIA, ARHGEF1, ARHGEF10, ARHGEF2, ARIH1, ARL3, ARPC1A, ARPC1B, ARPC2, ARPC3, ARPC5, ARPC5L, ARSB, ASAP2, ASCC2, ASCC3, ASNS, ASPH, ATAD1, ATAD3A, ATG16L1, ATG4B, ATG7, ATIC, ATL2, ATL3, ATP13A1, ATP1A1, ATP1B1, ATP1B3, ATP2A2, ATP2B1, ATP2B4, ATP2C1, ATP5F1A, ATP5F1B, ATP5PD, ATP5PF, ATP6V0A1, ATP6V1A, ATP6V1B2, ATP6V1D, ATP6V1H, ATP8B1, ATXN10, ATXN2, ATXN2L, BAG2, BAG3, BAIAP2, BASP1, BAZ1B, BCAT1, BCCIP, BCL2L13, BCLAF1, BET1L, BICD2, BIN1, BIRC6, BOP1, BORCS5, BPNT1, BRCC3, BSG, BUB3, BZW1, C11orf68, C12orf57, C1GALT1C1, C1orf198, CACNA2D1, CAD, CALD1, CALR, CALU, CAMK2D, CAMK2G, CAND1, CANX, CAP1, CAP2, CAPN1, CAPN2, CAPNS1, CAPRIN1, CAPZA1, CAPZA2, CAPZB, CARS1, CAST, CAT, CAV1, CAVIN1, CBFB, CBR1, CBR3, CBX3, CBX5, CC2D1A, CCAR1, CCAR2, CCDC124, CCDC22, CCDC47, CCDC6, CCDC80, CCDC88A, CCDC93, CCDC9B, CCN1, CCN2, CCND1, CCT2, CCT3, CCT4, CCT5, CCT6A, CCT7, CCT8, CD109, CD276, CD2AP, CD44, CD55, CD59, CD81, CD99L2, CDC123, CDC16, CDC34, CDC37, CDC42, CDC42BPB, CDC50A, CDC5L, CDH2, CDK4, CDK6, CDV3, CEBPZ, CEP170, CERT1, CFL1, CFL2, CHCHD3, CHD4, CHLSN, CHMP4B, CHORDC1, CHP1, CHPF2, CIAO1, CIAO2B, CISD2, CKAP4, CKAP5, CLASP2, CLGN, CLIC1, CLIC4, CLINT1, CLIP1, CLPTM1, CLPX, CLTA, CLTC, CLUH, CMAS, CMPK1, CNBP, CNDP2, CNN3, CNOT1, CNOT12, CNP, CNPY2, CNPY3, CNTNAP1, COG2, COL4A2, COMMD9, COMT, COPA, COPB1, COPB2, COPE, COPG1, COPG2, COPS2, COPS3, COPS4, COPS7A, COPS8, COPZ1, CORO1C, COX4I1, COX5A, CPA4, CPD, CPNE1, CPNE3, CPOX, CPSF1, CPSF2, CPSF7, CPT1A, CRIP2, CRK, CRKL, CRTAP, CRYZ, CS, CSDE1, CSE1L, CSK, CSNK2A2, CSPG4, CSRP1, CSTB, CSTF2, CSTF3, CTBP2, CTNNA1, CTNNB1, CTNND1, CTPS1, CTPS2, CTSB, CTSC, CTSD, CTTN, CTTNBP2NL, CUL1, CUL2, CUL3, CUL4A, CUL4B, CUL5, CUX1, CYB5B, CYB5R1, CYB5R3, CYFIP1, CYRIB, CZIB, DAB2, DARS1, DAZAP1, DBN1, DBNL, DCAF13, DCBLD2, DCPS, DCTD, DCTN2, DCTN4, DDAH1, DDAH2, DDB1, DDOST, DDX1, DDX17, DDX18, DDX20, DDX21, DDX23, DDX39B, DDX42, DDX46, DDX5, DDX56, DDX6, DEK, DERA, DFFA, DGKA, DHRS1, DHX15, DHX29, DHX30, DHX36, DHX9, DIABLO, DIP2B, DIS3, DIS3L2, DKC1, DLAT, DLG1, DLST, DNAAF5, DNAJA1, DNAJA2, DNAJA3, DNAJB1, DNAJB11, DNAJB4, DNAJC10, DNAJC13, DNAJC2, DNAJC3, DNAJC5, DNAJC7, DNAJC8, DNM1L, DNM2, DNMBP, DNMT1, DNPEP, DNTTIP2, DOCK7, DOHH, DOK1, DPP3, DPP9, DPYD, DPYSL2, DPYSL3, DRAP1, DRG2, DSG2, DSP, DST, DSTN, DTYMK, DUSP3, DUT, DYNC1H1, DYNC1I2, DYNC1LI1, DYNC1LI2, DYSF, EBNA1BP2, ECE1, ECHDC1, ECHS1, ECI2, EDEM3, EDIL3, EEA1, EEF1B2, EEF1D, EEF1G, EEF2, EFTUD2, EGFR, EHBP1L1, EHD1, EHD2, EIF1, EIF2A, EIF2AK4, EIF2B2, EIF2B4, EIF2S1, EIF2S2, EIF3A, EIF3B, EIF3D, EIF3E, EIF3F, EIF3H, EIF3I, EIF3K, EIF3L, EIF3M, EIF4A1, EIF4A2, EIF4B, EIF4E, EIF4G1, EIF4G2, EIF4G3, EIF4H, EIF5, EIF5B, EIF6, ELAC2, ELAVL1, ELOB, ELOC, ELP1, ELP2, EMC1, EMC7, EMC8, EMD, EMG1, EML3, EML4, ENAH, ENO1, ENO2, ENOPH1, EOGT, EPB41L2, EPB41L3, EPHA2, EPHX1, EPM2AIP1, EPRS1, EPS15, EPS15L1, EPS8, EPS8L2, ERAP1, ERBIN, ERC1, ERGIC2, ERGIC3, ERLEC1, ERLIN1, ERLIN2, ERO1A, ERP44, ESD, ESYT1, ESYT2, ETF1, ETFB, ETHE1, EVI5, EWSR1, EXOC1, EXOC2, EXOC4, EXOC5, EXOC6, EXOC7, EXOC8, EXOSC10, EZR, F3, FADS3, FAF2, FAH, FAM107B, FAM114A1, FAM120A, FAP, FARSA, FARSB, FASN, FBN1, FBXL18, FDFT1, FDXR, FECH, FEN1, FERMT2, FGD4, FH, FHIP2A, FHL2, FHOD1, FKBP10, FKBP15, FKBP3, FKBP4, FKBP8, FKBP9, FLII, FLNA, FLNB, FLNC, FLOT1, FMR1, FN1, FNDC3A, FNDC3B, FOCAD, FSCN1, FSTL1, FTH1, FTSJ3, FUBP3, FUS, FXR1, FXR2, FYCO1, FYTTD1, G3BP2, G6PD, GALE, GALK1, GALNT2, GALNT7, GANAB, GAPDH, GAPVD1, GART, GAS6, GBE1, GBF1, GBP1, GCC2, GCLC, GCLM, GCN1, GDI2, GEMIN4, GEMIN5, GET3, GFM1, GFPT1, GFUS, GIGYF2, GIPC1, GIT2, GLB1, GLG1, GLO1, GLOD4, GLRX, GLRX3, GLS, GMDS, GMPPB, GMPS, GNA13, GNAI2, GNAS, GNB1, GNB2, GNE, GNL3, GNS, GOLGA2, GOLGA3, GOLGA4, GOLGA5, GOLGB1, GOLIM4, GOLM1, GORASP2, GOT1, GOT2, GPD2, GPI, GPRC5A, GPS1, GPX1, GPX4, GRB2, GREM1, GRHPR, GRIPAP1, GRN, GRPEL1, GRSF1, GSDME, GSK3B, GSN, GSPT1, GSR, GSS, GSTM2, GSTM3, GSTO1, GSTP1, GTF2E2, GTF2F2, GTF2I, GTPBP1, GTPBP4, GUK1, GYS1, H3-7, H4C1, HACD3, HACL2, HADHA, HADHB, HARS1, HAT1, HBS1L, HCCS, HCFC1, HDAC1, HDAC7, HDGF, HDGFL2, HDLBP, HEATR1, HECTD1, HERC4, HEXA, HEXB, HEXIM1, HGS, HHIP, HIBADH, HINT1, HK1, HK2, HLA-A, HMBS, HMGCS1, HMOX2, HNRNPA0, HNRNPA1, HNRNPA2B1, HNRNPA3, HNRNPAB, HNRNPC, HNRNPD, HNRNPF, HNRNPH1, HNRNPH3, HNRNPK, HNRNPL, HNRNPM, HNRNPR, HNRNPU, HNRNPUL1, HOMER3, HOOK3, HP1BP3, HPRT1, HRAS, HSD17B10, HSD17B4, HSDL1, HSDL2, HSP90AA1, HSP90AB1, HSP90B1, HSPA13, HSPA14, HSPA4, HSPA4L, HSPA5, HSPA8, HSPA9, HSPB1, HSPD1, HSPG2, HSPH1, HUWE1, HYOU1, IARS1, IARS2, IDE, IDH1, IDH2, IDH3A, IFI16, IFT27, IGF2BP2, IGF2BP3, IGF2R, IGFBP7, IKBIP, IKBKG, ILF2, ILF3, ILK, IMMT, IMPA1, IMPDH2, INF2, INPPL1, IPO11, IPO4, IPO5, IPO7, IPO8, IPO9, IQGAP1, IRF2BPL, IRGQ, ISOC1, ITGA11, ITGA2, ITGA3, ITGA5, ITGA6, ITGA7, ITGAV, ITGB1, ITGB5, ITPR2, ITPR3, ITPRID2, IVD, JUP, KANK2, KARS1, KHSRP, KIAA0319L, KIF20A, KIF2A, KIF4A, KIF5B, KIFBP, KLC1, KLC4, KPNA1, KPNA2, KPNA3, KPNA4, KPNB1, KRT18, KTN1, LACTB, LACTB2, LAMA4, LAMB1, LAMB2, LAMC1, LAMP1, LANCL1, LAP3, LARP1, LARP4, LARP4B, LARS1, LAS1L, LASP1, LDHA, LDHB, LEMD3, LETM1, LGALS1, LGALS3, LIG4, LIMA1, LIMCH1, LIMD1, LIMS1, LMAN1, LMAN2, LMCD1, LMNA, LMNB1, LMNB2, LMO7, LNPEP, LONP1, LOX, LOXL2, LPIN1, LPP, LRBA, LRCH4, LRP1, LRPAP1, LRPPRC, LRRC47, LRRC59, LRRFIP1, LRRFIP2, LSM14A, LSM2, LSS, LTA4H, LTN1, LUZP1, LXN, LYAR, MACF1, MACROH2A1, MAD2L1, MAGED1, MAN1B1, MAN2A1, MAN2B1, MAP1A, MAP1B, MAP1S, MAP2K1, MAP2K2, MAP2K4, MAP4, MAP4K4, MAP4K5, MAP7D1, MAPK1, MAPKAPK2, MAPRE1, MAPRE3, MARCKS, MARCKSL1, MAT2A, MAT2B, MATR3, MAVS, MBLAC2, MBNL1, MBOAT7, MCCC2, MCM2, MCM3, MCM4, MCM5, MCM6, MCM7, MCRIP1, MDH1, MDH2, ME1, MEAK7, MEMO1, MET, METAP1, METAP2, MFF, MFN2, MGST1, MIA3, MINPP1, MKI67, MKRN2, MMP14, MMS19, MOGS, MOV10, MPRIP, MPST, MPZL1, MRC2, MRE11, MRPL1, MRPL15, MRPL37, MRPL38, MRPL4, MRPL50, MRPS22, MRPS35, MRPS5, MRPS7, MRTO4, MSH2, MSH6, MSN, MSRB3, MTA2, MTDH, MTHFD1, MTHFD1L, MTMR6, MTOR, MTREX, MTX1, MTX2, MVP, MYCBP, MYEF2, MYG1, MYH10, MYH9, MYL12B, MYL6, MYL9, MYLK, MYO18A, MYO1B, MYO1C, MYO1E, MYO6, MYOF, NAA15, NAA25, NAA50, NAE1, NAGK, NAGLU, NAMPT, NANS, NAP1L1, NAP1L4, NAPA, NAPG, NARS1, NASP, NAXE, NBAS, NCAPD2, NCAPG, NCBP1, NCDN, NCKAP1, NDRG3, NDUFA10, NDUFA13, NDUFA5, NDUFA8, NDUFA9, NDUFB10, NDUFB9, NDUFS1, NDUFS2, NDUFS3, NDUFS5, NDUFV1, NDUFV2, NEDD4L, NEGR1, NEK7, NEK9, NELFB, NELFE, NENF, NEXN, NF2, NFIC, NFKB1, NFKB2, NFS1, NHERF1, NHERF2, NHLRC2, NIBAN1, NIBAN2, NIP7, NIPSNAP2, NIT1, NIT2, NLN, NME3, NNMT, NNT, NOC3L, NOL11, NOL6, NOLC1, NOP2, NOP56, NOP58, NOTCH2, NPC1, NPC2, NPEPPS, NPLOC4, NPM1, NPM3, NQO1, NRBF2, NRBP1, NRDC, NRP1, NSDHL, NSF, NSUN2, NT5C2, NT5DC1, NT5DC2, NT5E, NTMT1, NTPCR, NUCB1, NUCLEOLIN, NUDCD2, NUDCD3, NUDT3, NUDT5, NUFIP2, NUMA1, NUP133, NUP153, NUP155, NUP160, NUP188, NUP205, NUP214, NUP88, NUP93, NUP98, NXF1, OAT, OCIAD1, OGDH, OGT, OLA1, OPA1, OPTN, OSBP, OSBPL3, OSBPL8, OTUB1, OXCT1, OXSR1, P3H3, P4HA1, P4HA2, P4HB, PA2G4, PABPC1, PACS1, PAF1, PAFAH1B1, PAFAH1B3, PAICS, PAIP1, PAK2, PALLD, PALM2AKAP2, PAPSS1, PAPSS2, PARK7, PARN, PARP1, PARP4, PARVA, PAWR, PAXX, PBXIP1, PCBP1, PCMT1, PCNA, PCYOX1, PDCD11, PDCD6IP, PDCL3, PDE12, PDE5A, PDHA1, PDIA3, PDIA4, PDIA6, PDLIM1, PDLIM4, PDLIM5, PDLIM7, PDXDC1, PDXK, PDZD11, PEBP1, PEPD, PES1, PFAS, PFDN1, PFDN5, PFKL, PFKM, PFKP, PFN1, PFN2, PGAM1, PGAM5, PGD, PGK1, PGM1, PGM2, PGM3, PGRMC2, PHB1, PHB2, PHGDH, PHLDB1, PHLDB2, PI4K2A, PICALM, PIGS, PIK3C3, PIN1, PIR, PITPNA, PITPNB, PITRM1, PKM, PKN2, PKP2, PLAA, PLAT, PLBD2, PLCB3, PLCG1, PLEC, PLEKHF2, PLEKHO2, PLIN3, PLOD1, PLOD2, PLOD3, PLPBP, PLS3, PLXNB2, PML, PMM1, PMPCA, PMPCB, PMVK, PNMA2, PNN, PNP, PNPO, PNPT1, POFUT1, POFUT2, POLDIP3, POLR1A, POLR1C, POLR2A, POLR2B, POLR2G, POLR2H, PON2, POR, PPA1, PPA2, PPAT, PPCS, PPFIA1, PPFIBP1, PPIA, PPIB, PPM1A, PPM1F, PPM1G, PPME1, PPP1CA, PPP1CB, PPP1R12A, PPP1R13L, PPP1R14B, PPP1R18, PPP1R7, PPP1R9B, PPP2CA, PPP2R1A, PPP2R2A, PPP2R5D, PPP3CA, PPP5C, PPP6R3, PRCP, PRDX1, PRDX2, PRDX3, PRDX4, PRDX5, PRDX6, PREB, PREP, PREPL, PRKACB, PRKAR1A, PRKAR2A, PRKCI, PRKCSH, PRKDC, PRKRA, PRMT1, PRMT3, PRMT5, PRPF19, PRPF3, PRPF4, PRPF40A, PRPF6, PRPF8, PRPS1, PRPS2, PRRC1, PRRC2C, PRSS23, PSAP, PSAT1, PSIP1, PSMA1, PSMA3, PSMA5, PSMA6, PSMA7, PSMB1, PSMB2, PSMB4, PSMB5, PSMC1, PSMC2, PSMC4, PSMC5, PSMC6, PSMD1, PSMD10, PSMD11, PSMD13, PSMD2, PSMD3, PSMD4, PSMD6, PSMD7, PSMD8, PSMD9, PSME1, PSME2, PSME4, PSMF1, PSMG2, PTBP1, PTGES2, PTGES3, PTK7, PTPA, PTPN1, PTPN11, PTPN12, PTPN14, PTPN23, PTPN9, PTPRJ, PTRH2, PTRHD1, PUF60, PUM3, PUS7, PWP1, PWP2, PXDN, PXN, PYCR1, PYCR3, PYGB, PYGL, QDPR, RAB10, RAB11FIP5, RAB14, RAB18, RAB2A, RAB32, RAB34, RAB3B, RAB3GAP1, RAB3GAP2, RAB5B, RAB7A, RAB9A, RABAC1, RABEP2, RABEPK, RABGAP1, RABGEF1, RABGGTA, RACK1, RAD23A, RAD23B, RAD50, RAI14, RALY, RAN, RANBP2, RANBP3, RANGAP1, RAP1B, RAP1GDS1, RAP2B, RAPH1, RARS1, RASA1, RASA2, RB1, RBBP7, RBCK1, RBM12, RBM14, RBM17, RBM25, RBM39, RBMS2, RCC2, RCN1, RCN2, RDX, RECQL, REEP3, RELA, RELCH, REPS1, RETSAT, RFC2, RFC3, RFTN1, RHOC, RHOT2, RIGI, RILPL1, RIMOC1, RIN1, RNF114, RNF181, RNF214, RNH1, RNMT, RNPEP, RO60, ROCK1, ROCK2, RPA1, RPAP3, RPF2, RPL10A, RPL11, RPL12, RPL13, RPL14, RPL15, RPL18, RPL19, RPL21, RPL23, RPL24, RPL26, RPL27, RPL27A, RPL28, RPL3, RPL30, RPL31, RPL32, RPL34, RPL37A, RPL4, RPL5, RPL6, RPL7, RPL7A, RPL8, RPL9, RPLP0, RPLP1, RPLP2, RPN1, RPN2, RPS11, RPS12, RPS13, RPS15A, RPS16, RPS17, RPS18, RPS19, RPS2, RPS20, RPS23, RPS3, RPS3A, RPS5, RPS6, RPS6KA4, RPS7, RPS8, RPS9, RPSA, RRBP1, RRM1, RRP12, RRP1B, RRP7A, RRS1, RSL1D1, RTCB, RTN3, RTN4, RTRAF, RUFY1, RUFY2, RUVBL1, RUVBL2, S100A16, SACM1L, SACS, SAFB, SAFB2, SAMM50, SART1, SART3, SBDS, SCARB2, SCCPDH, SCFD1, SCP2, SCRIB, SCRN1, SCYL1, SDCBP, SDF2, SDF2L1, SDHA, SDHB, SEC13, SEC14L2, SEC16A, SEC22B, SEC23A, SEC23B, SEC23IP, SEC24A, SEC24B, SEC24C, SEC24D, SEC31A, SEC62, SEC63, SELENOO, SELENOS, SEPTIN11, SEPTIN7, SEPTIN8, SEPTIN9, SERBP1, SERPINB2, SERPINB8, SERPINE1, SERPINH1, SET, SETD3, SF1, SF3A1, SF3A3, SF3B1, SF3B2, SF3B3, SF3B6, SFPQ, SFRP1, SFXN1, SFXN3, SGPL1, SGTA, SH3BP4, SH3GL1, SH3GLB2, SH3KBP1, SHC1, SHMT2, SIN3A, SIRPA, SIRT2, SKIC2, SKIC3, SKP1, SLAIN2, SLC12A2, SLC12A4, SLC16A1, SLC16A3, SLC1A5, SLC20A1, SLC25A11, SLC25A12, SLC25A13, SLC25A24, SLC25A4, SLC25A5, SLC25A6, SLC30A1, SLC30A7, SLC33A1, SLC35A4, SLC35E1, SLC38A10, SLC3A2, SLC7A5, SLIRP, SLK, SLTM, SMARCA5, SMARCC1, SMARCC2, SMC1A, SMC2, SMC3, SMC4, SMCHD1, SMPD4, SMTN, SMU1, SMURF2, SNAPIN, SNCA, SND1, SNRNP200, SNRNP70, SNRPA, SNRPA1, SNRPF, SNU13, SNW1, SNX1, SNX12, SNX2, SNX6, SNX9, SOD1, SON, SORBS3, SORD, SORT1, SP100, SPAG9, SPARC, SPART, SPATS2L, SPCS2, SPR, SPTAN1, SPTBN1, SPTLC1, SQOR, SRC, SRI, SRM, SRPK1, SRPRA, SRPRB, SRRM1, SRRM2, SRRT, SRSF1, SRSF10, SRSF11, SRSF6, SRSF7, SRSF9, SSB, SSBP1, SSH1, SSRP1, STAM, STAM2, STARD13, STAT1, STAT2, STAT3, STAT6, STAU1, STIM1, STIP1, STK24, STK39, STOML2, STRAP, STRN, STRN3, STT3A, STT3B, STUB1, STXBP1, STXBP3, SUCLG2, SUGT1, SUMF2, SUN2, SUPT16H, SUPT5H, SUPT6H, SUPV3L1, SVIL, SWAP70, SYAP1, SYNCRIP, SYNE1, SYNJ2, SYNPO, TACC1, TAGLN, TAGLN2, TALDO1, TANC1, TAP1, TARDBP, TARS1, TBC1D13, TBC1D15, TBC1D2, TBC1D23, TBC1D4, TBC1D8B, TBC1D9B, TBCB, TBCD, TBCE, TBL1XR1, TBL2, TBL3, TCAF1, TCERG1, TCF25, TCP1, TCP11L1, TECR, TES, TFG, TFRC, TGFB1I1, TGM2, THBS1, THOP1, THRAP3, THUMPD1, TIGAR, TIMM44, TIMM8B, TIMM9, TJP1, TJP2, TKT, TLN1, TM9SF2, TM9SF3, TM9SF4, TMED10, TMEM214, TMEM33, TMEM43, TMF1, TMOD3, TMPO, TMX1, TMX2, TMX3, TNPO1, TNPO3, TNS3, TOMM34, TOMM70, TOP1, TOP2A, TOP2B, TOR1A, TOR1AIP1, TOR1AIP2, TOR4A, TP53BP1, TPD52L2, TPI1, TPM1, TPM2, TPM4, TPP1, TPP2, TPR, TPT1, TRAFD1, TRAM1, TRAP1, TRIM25, TRIM28, TRIM56, TRIO, TRIOBP, TRIP11, TRIP12, TRIP4, TRIP6, TRIR, TRMT10C, TSFM, TSG101, TSLIG3A, TSN, TSR1, TST, TTC1, TTC4, TTLL12, TUBA1B, TUBB, TUBB3, TUBB4B, TUBB6, TUBB8, TUBGCP2, TUBGCP3, TUFM, TWF1, TWF2, TXLNA, TXN, TXNDC5, TXNDC9, TXNL1, TXNRD1, U2AF1, U2AF2, U2SURP, UACA, UAP1, UBA1, UBA2, UBA3, UBA52, UBA6, UBAP2, UBAP2L, UBASH3B, UBE2L3, UBE2M, UBE2O, UBE3A, UBE3C, UBE4B, UBQLN1, UBR4, UBR7, UBXN6, UCHL1, UCHL3, UCHL5, UFD1, UFL1, UGDH, UGGT1, UGGT2, UHRF1, UMPS, UNC119B, UNC45A, UPF1, UQCRC1, UQCRC2, UQCRH, UROD, UROS, USO1, USP10, USP14, USP15, USP47, USP5, USP7, UTP3, UTRN, VAPA, VAPB, VARS1, VASP, VAT1, VCAN, VCL, VCP, VCPIP1, VDAC1, VDAC2, VDAC3, VIM, VIPAS39, VPS13C, VPS25, VPS26A, VPS26B, VPS28, VPS35, VPS35L, VPS45, VPS4A, VPS4B, VTA1, VTI1B, WARS1, WASHC5, WDFY1, WDR1, WDR11, WDR12, WDR26, WDR36, WDR43, WDR44, WDR77, WIZ, WLS, WNK1, WNT5B, XPNPEP1, XPO1, XPO5, XPO7, XPOT, XRCC5, XRCC6, XRN2, YAP1, YARS1, YARS2, YBX1, YES1, YLPM1, YRDC, YTHDF2, YWHAB, YWHAE, YWHAG, YWHAH, YWHAQ, YWHAZ, ZC3H15, ZC3H7A, ZC3HAV1, ZFR, ZMPSTE24, ZNF638, ZRANB2, ZW10, ZYX
Column: mmc2.xlsx-protein_table-Gene_names
Caption: Supplementary Table 3Results of the redox-proteomic analysis of senescent cells (relative protein quantification)

Genes (1080): AAMP, AARS1, ABCE1, ABHD10, ACAA1, ACADVL, ACAP2, ACAT1, ACAT2, ACBD3, ACIN1, ACLY, ACO1, ACO2, ACOT7, ACOT9, ACP1, ACP2, ACSL3, ACSL4, ACTB, ACTG1, ACTN1, ACTN4, ACTR10, ACTR2, ACTR3, ADAM9, ADD1, ADH5, ADK, ADPGK, ADPRS, ADRM1, ADSL, ADSS2, AFG3L2, AGFG1, AGPS, AHCY, AHNAK, AHSA1, AIFM1, AIMP1, AIMP2, AK2, AKAP12, AKR1A1, AKR1B1, AKT1S1, ALCAM, ALDH18A1, ALDH1A3, ALDH7A1, ALDH9A1, ALDOA, ANKFY1, ANKRD28, ANP32B, ANTXR1, ANXA1, ANXA11, ANXA2, ANXA4, ANXA6, ANXA7, AP1B1, AP1G1, AP2A1, AP2A2, AP2M1, AP3D1, AP3M1, APEH, APEX1, APMAP, APRT, ARCN1, ARF4, ARF6, ARFGAP1, ARHGAP1, ARHGAP18, ARHGAP35, ARL1, ARL3, ARL6IP1, ARPC1A, ARPC1B, ARPC2, ARPC3, ARPC5, ASPH, ATG4B, ATIC, ATL3, ATOX1, ATP1B3, ATP2A2, ATP2B4, ATP5F1C, ATP5MF, ATP5PD, ATP6V0A1, ATP6V1A, ATP6V1B2, ATXN2, BAG2, BAG3, BANF1, BCAT1, BCLAF1, BEX1, BLVRA, BOLA2, BPNT1, BSG, BZW1, BZW2, C12orf57, C1QBP, CACNA2D1, CACYBP, CALR, CAMK2D, CAND1, CANX, CAP1, CAPN1, CAPN2, CAPNS1, CAPRIN1, CAPZA1, CAPZA2, CAPZB, CARS1, CASP4, CAST, CAT, CBFB, CBR1, CBX1, CCN1, CCN2, CCND1, CCT2, CCT3, CCT4, CCT5, CCT6A, CCT7, CCT8, CD151, CD276, CD44, CD55, CD59, CD9, CD99L2, CDC123, CDC37, CDC42, CDK4, CDK5RAP3, CFL1, CFL2, CHCHD2, CHLSN, CHMP5, CHORDC1, CKAP4, CLIC1, CLIC4, CLTA, CLTB, CLTC, CNBP, CNN2, CNN3, CNOT12, CNP, CNPY2, COL4A2, COLGALT1, COMMD6, COMT, COPA, COPB1, COPB2, COPE, COPG1, COPG2, COPS3, COPS5, CORO1B, CORO1C, COTL1, COX20, COX6B1, COXFA4, CPNE1, CPNE3, CPOX, CPSF6, CRELD2, CRIP2, CRKL, CRTAP, CRYZ, CS, CSDE1, CSE1L, CSK, CSRP1, CSRP2, CSTB, CSTF2, CTBP1, CTDP1, CTNNA1, CTNNB1, CTNND1, CTPS1, CTSA, CTSB, CTSC, CTSD, CTTN, CYC1, CYFIP1, DARS1, DAZAP1, DBN1, DBNL, DCBLD2, DCTN1, DCTN4, DCTN6, DDB1, DDOST, DDX1, DDX17, DDX39B, DDX42, DDX5, DDX6, DENR, DFFA, DHCR7, DHX9, DKC1, DLAT, DLD, DNAAF5, DNAJA1, DNAJC10, DNAJC2, DNM1L, DNMBP, DPAGT1, DPYSL2, DPYSL3, DSG2, DST, DSTN, DTYMK, DUSP3, DYNC1H1, DYNC1LI1, DYNC1LI2, DYNLL1, ECI2, EDC4, EDIL3, EEA1, EEF1B2, EEF1G, EEF2, EFEMP1, EFHD2, EFTUD2, EIF2A, EIF2S1, EIF2S2, EIF3A, EIF3B, EIF3D, EIF3F, EIF3G, EIF3H, EIF3I, EIF3J, EIF3K, EIF3M, EIF4A1, EIF4E, EIF4EBP1, EIF4G1, EIF4H, EIF5, EIF5B, EIF6, ELOB, ELOC, ELOVL1, ELOVL5, EMC8, ENO1, ENO2, EPHA2, EPRS1, ERGIC3, ERO1A, ERP44, ESD, ESYT1, ETF1, ETFA, ETFB, ETHE1, EWSR1, EZR, F3, FABP5, FAH, FAHD1, FAM120A, FAM3C, FAM91A1, FARSA, FARSB, FASN, FBLIM1, FBN1, FDFT1, FDPS, FDXR, FERMT2, FGF2, FHL2, FHL3, FKBP10, FKBP1A, FKBP2, FKBP3, FKBP4, FKBP8, FLII, FLNA, FLNB, FLNC, FN1, FNDC3A, FNDC3B, FSCN1, FTH1, FUBP3, FXR1, G3BP2, G6PD, GALNT10, GALNT2, GALNT7, GAMT, GANAB, GAPDH, GAPVD1, GART, GBA1, GBE1, GCLM, GCN1, GCSH, GDI1, GDI2, GFPT1, GFUS, GIT2, GLG1, GLO1, GLOD4, GLRX, GLRX3, GLS, GLUD1, GMFB, GMPPB, GMPS, GNAI2, GNB1, GNB2, GNG12, GNL1, GNPDA1, GNPNAT1, GOLGA3, GORASP2, GOT2, GPHN, GPI, GPRC5A, GPS1, GPX1, GPX4, GPX8, GRB2, GRWD1, GSKIP, GSPT1, GSR, GSS, GSTM3, GSTO1, GSTP1, GTF2I, HACL2, HARS1, HCCS, HDGF, HDLBP, HECTD1, HERC4, HEXB, HGS, HINT1, HK1, HK2, HMGCL, HMGCS1, HMOX2, HNRNPA0, HNRNPA1, HNRNPA2B1, HNRNPA3, HNRNPD, HNRNPDL, HNRNPF, HNRNPH1, HNRNPH2, HNRNPK, HNRNPM, HNRNPR, HNRNPU, HNRNPUL1, HPCAL1, HSD17B10, HSD17B4, HSDL2, HSP90AA1, HSP90AB1, HSP90B1, HSPA4, HSPA8, HSPBP1, HSPD1, HSPH1, HUWE1, HYOU1, IAH1, IARS1, IARS2, IDH1, IDH2, IDH3A, IFIT3, IFT27, IGF2R, ILF3, ILK, IMMT, IMPA1, IMPDH2, INF2, IPO4, IPO5, IPO7, IQGAP1, IRF2BPL, IRF3, IRGQ, IST1, ITGA2, ITGA3, ITGAV, ITGB1, ITGB5, ITPA, JUP, KARS1, KCMF1, KHSRP, KIAA2013, KIF5B, KPNA1, KPNA4, KPNA6, KPNB1, L3HYPDH, LAMB1, LAMC1, LAMP1, LAMP2, LAMTOR5, LANCL1, LAP3, LARS1, LASP1, LDHB, LGALS1, LIMCH1, LIN7C, LMAN1, LMAN2, LMF2, LMNA, LMNB1, LMNB2, LMO7, LPCAT1, LPCAT2, LPP, LRP1, LRPPRC, LRRC47, LRRC59, LSM12, LTA4H, LYPLA2, M6PR, MACF1, MACROH2A1, MANF, MAP1B, MAP2K1, MAP4, MAP7D1, MAPK14, MAPRE1, MAT2B, MDH1, MDH2, MEMO1, MESD, METAP1, METAP2, MGST1, MGST3, MIF, MINPP1, MMP14, MMS19, MOGS, MPZL1, MRPL10, MRPL44, MRPL47, MRPL53, MTHFD1, MTX1, MTX2, MVP, MYH10, MYH9, MYL6, MYL9, MYLK, MYO18A, MYO1C, MYO6, MYOF, NAA15, NAA20, NAA25, NAMPT, NANS, NAP1L1, NAP1L4, NAPA, NARS1, NAXE, NCBP1, NCS1, NDUFA10, NDUFA8, NDUFAB1, NDUFS1, NDUFS2, NDUFS5, NDUFS6, NDUFS8, NDUFV1, NDUFV2, NECAP1, NECAP2, NEK7, NEK9, NFKB2, NFKBIB, NHP2, NIBAN2, NIFK, NIT2, NMD3, NNT, NOC2L, NONO, NOP56, NOP58, NOTCH2, NPC1, NPC2, NPM1, NPM3, NRBP1, NRDC, NRP1, NSDHL, NSF, NSUN2, NT5C2, NT5DC3, NT5E, NTMT1, NUBP2, NUDCD2, NUDT5, NUMA1, NUP205, NUP37, NUP93, NUTF2, OAT, OCIAD2, OGA, OGDH, OLA1, OSTC, OTUB1, OXCT1, P3H1, P3H3, P3H4, P4HA1, P4HB, PA2G4, PAICS, PAIP1, PAK2, PALLD, PALM2AKAP2, PAPSS1, PAPSS2, PARK7, PARP4, PBDC1, PCBP1, PCMT1, PCNA, PCYOX1, PDCD11, PDCD6IP, PDCL3, PDE12, PDLIM1, PDLIM4, PDLIM5, PDLIM7, PEBP1, PELO, PELP1, PEPD, PFAS, PFKL, PFKP, PFN1, PFN2, PGAM1, PGD, PGK1, PGLS, PGM1, PGM3, PHB1, PHGDH, PIN1, PIP4K2C, PITRM1, PKM, PLAT, PLCB3, PLEC, PLEKHF2, PLOD1, PLPBP, PLS3, PML, PMM2, PMPCA, PMPCB, PNMA2, PNP, POFUT1, POLR2H, PPA1, PPA2, PPFIBP1, PPIA, PPIB, PPIF, PPIL1, PPIL3, PPP1CB, PPP1R18, PPP1R7, PPP2CA, PPP2R1A, PPT1, PRCP, PRDX1, PRDX2, PRDX3, PRDX4, PRDX5, PRDX6, PREP, PREPL, PRKAR1A, PRKCSH, PRKDC, PRMT1, PRMT5, PRNP, PRPS1, PSAP, PSAT1, PSMA1, PSMA2, PSMA4, PSMA5, PSMA6, PSMA7, PSMB1, PSMB2, PSMB3, PSMB5, PSMB6, PSMC1, PSMC2, PSMC3, PSMC4, PSMC5, PSMC6, PSMD1, PSMD11, PSMD12, PSMD13, PSMD2, PSMD4, PSMD6, PSMD8, PSMD9, PSME1, PSME2, PSME3, PSMF1, PTBP1, PTGES3, PTPN1, PTPN11, PTTG1IP, PXDN, PXN, PYCR1, PYCR3, PYGB, QTRT1, RAB14, RAB18, RAB32, RAB34, RAB35, RAB3B, RAB7A, RAC1, RACK1, RAI14, RANBP1, RANGAP1, RAP1B, RAP2B, RAPH1, RARS1, RBBP4, RBBP7, RBM17, RBM42, RBX1, RCC1, RECQL, REEP5, RHOA, RHOC, RHOG, RHOT2, RIC8A, RNF181, RNH1, RNPEP, ROMO1, RPA2, RPL10, RPL11, RPL12, RPL13A, RPL14, RPL18, RPL18A, RPL22, RPL23, RPL24, RPL27A, RPL28, RPL3, RPL30, RPL32, RPL34, RPL35A, RPL36, RPL4, RPL5, RPL7, RPL7A, RPL8, RPL9, RPN1, RPN2, RPS11, RPS12, RPS15A, RPS17, RPS2, RPS20, RPS21, RPS23, RPS27A, RPS29, RPS3, RPS3A, RPS4X, RPS5, RPS6, RPS8, RPSA, RRAS, RRAS2, RRBP1, RRS1, RTCB, RTN4, RTRAF, RUVBL1, RUVBL2, S100A16, SAP18, SAR1A, SBDS, SCARB2, SCCPDH, SCRN1, SCYL1, SDF2L1, SDHA, SDHB, SEC13, SEC14L2, SEC16A, SEC23A, SEC24A, SEC24D, SEC31A, SEC61A1, SEC62, SEC63, SEPHS1, SEPTIN7, SEPTIN9, SERBP1, SERPINB2, SERPINB6, SERPINB8, SF3A1, SF3B1, SF3B3, SFPQ, SFRP1, SGTA, SH3GL1, SH3GLB2, SHMT2, SKP1, SLC25A1, SLC25A22, SLC25A24, SLC25A3, SLC25A5, SLC30A7, SLC3A2, SLK, SMAD2, SMS, SND1, SNRPD2, SNRPD3, SNRPF, SNU13, SNX12, SOD1, SORD, SPAG9, SPARC, SPART, SPCS2, SPTAN1, SPTBN1, SPTLC1, SQOR, SQSTM1, SRI, SRP54, SRP68, SRP72, SRP9, SRPRA, SRPRB, SRRT, SRSF1, SRSF7, SRSF9, SSB, SSRP1, STAMBP, STAT3, STAU1, STC2, STIP1, STK39, STRAP, STUB1, STX12, STX7, SUCLA2, SUCLG1, SUCLG2, SUGT1, SUPT16H, SURF4, SVIL, SWAP70, SYNCRIP, TAGLN, TAGLN2, TALDO1, TARDBP, TARS1, TATDN1, TBC1D13, TBC1D15, TBC1D2, TBCA, TBCB, TBL2, TCP1, TES, TEX264, TFRC, TGFB1I1, TGM2, THBS1, THOP1, THY1, TIMM10, TIMM50, TIPRL, TKT, TLN1, TM9SF2, TM9SF3, TMED2, TMEM33, TMOD3, TMPO, TNPO1, TNS3, TOMM34, TOMM70, TOP1, TOR1AIP1, TPI1, TPM4, TPP2, TPT1, TRAP1, TRIM25, TRIP6, TSNAX, TUBA1C, TUFM, TWF2, TXN, TXNDC17, TXNDC5, TXNDC9, TXNRD1, U2AF2, UAP1, UBA1, UBA3, UBA52, UBAP2L, UBE2L3, UBE2M, UBE2N, UBE2O, UBE2Z, UBE4B, UBL5, UBR4, UCHL1, UFD1, UFL1, UGDH, UGGT1, UGP2, UPF1, UQCRC1, UQCRC2, UQCRH, UROD, UROS, USP14, USP15, USP5, VAPA, VAPB, VARS1, VASP, VAT1, VBP1, VCAN, VCL, VCP, VDAC1, VDAC2, VDAC3, VIM, VKORC1, VPS13C, VPS26C, VPS29, VPS35, VPS4A, VPS4B, VTA1, WARS1, WASF2, WDR1, WDR77, XPNPEP1, XPO1, XRCC6, XRN2, YARS1, YWHAE, YWHAH, YWHAQ, YWHAZ, ZC3HAV1, ZRANB2, ZW10, ZYX
Column: mmc10.xlsx-Cys_peptides-Unnamed_1
Caption: Supplementary Table 1Results of the redox-proteomic analysis of senescent cells (cysteine oxidation relative quantification)

Genes (728): AARS1, ABRACL, ACADVL, ACAT1, ACLY, ACO1, ACO2, ACTB, ACTN1, ACTN4, ACTR1A, ACTR2, ACTR3, ADH5, AHCY, AHNAK, AHSA1, AIMP1, AIMP2, AK2, AK3, AKAP12, AKR1A1, AKR1B1, ALCAM, ALDH18A1, ALDH1A3, ALDH9A1, ALDOA, ANP32A, ANXA1, ANXA11, ANXA3, ANXA4, ANXA5, ANXA6, ANXA7, AP2A1, AP2B1, AP3B1, APMAP, APRT, ARCN1, ARF4, ARHGAP1, ARHGDIA, ARL1, ARL3, ARPC2, ARPC3, ARPC5, ARPC5L, ASPH, ATIC, ATL3, ATOX1, ATP1A1, ATP1B3, ATP2A2, ATP5F1A, ATP5F1B, ATP5F1C, ATP5F1D, ATP5MF, ATP5PB, ATP5PD, ATP5PO, ATP6V1A, ATP6V1G1, B2M, BAG3, BASP1, BCAP31, BCAT1, BSG, BTF3, BZW1, C1QBP, CACNA2D1, CALD1, CALR, CALU, CAND1, CANX, CAP1, CAPN1, CAPN2, CAPNS1, CAPZA1, CAPZA2, CAPZB, CAST, CAV1, CAVIN1, CBR1, CCDC80, CCT2, CCT3, CCT4, CCT5, CCT6A, CCT7, CCT8, CD151, CD44, CD59, CDC37, CDC42, CDV3, CFL1, CKAP4, CLIC1, CLIC4, CLTA, CLTC, CMPK1, CNBP, CNDP2, CNN2, CNN3, CNPY2, COMT, COPA, COPB1, COPB2, COPE, COPG1, COPS2, COPS3, COPS4, CORO1B, CORO1C, COTL1, COX4I1, COX5A, CPNE3, CS, CSE1L, CSRP1, CSTB, CTNNA1, CTSA, CTSB, CTSC, CTSD, CTTN, CYB5R3, CYCS, DAD1, DARS1, DBN1, DBNL, DCTN2, DCTN3, DDAH1, DDB1, DDOST, DDX1, DDX17, DDX5, DHFR, DHX9, DLST, DNAJA1, DNM1L, DPP3, DPYSL2, DPYSL3, DSTN, DYNC1H1, DYNC1LI2, DYNLL1, ECE1, ECHS1, ECI2, EEA1, EEF1B2, EEF1D, EEF1G, EEF2, EHD1, EIF2S1, EIF2S2, EIF3A, EIF3B, EIF3E, EIF3G, EIF3L, EIF4A1, EIF4B, EIF4H, ELAVL1, ELOB, ELOC, ENO1, EPHA2, EPHX1, EPRS1, ERGIC1, ERH, ERLIN2, ERO1A, ERP29, ERP44, ESD, ESYT1, ETF1, ETFA, ETFB, ETHE1, EWSR1, EZR, FABP5, FAH, FAM114A1, FARSB, FASN, FBL, FBN1, FHL2, FKBP10, FKBP3, FLNA, FLNB, FLNC, FN1, FSCN1, FTH1, FUBP1, FUS, G6PD, GALNT2, GANAB, GAPDH, GBA1, GBE1, GDI2, GET3, GFPT1, GFUS, GLB1, GLO1, GLOD4, GLRX3, GMFB, GNAI2, GNB1, GNB2, GNS, GOT1, GOT2, GPI, GPX1, GSPT1, GSS, GSTM3, GSTO1, GSTP1, H3-7, H4C1, HADHA, HADHB, HARS1, HDAC9, HDGF, HDLBP, HEBP1, HEBP2, HEXB, HINT1, HK1, HLA-A, HLA-C, HMGA1, HMGA2, HMGB1, HNRNPA0, HNRNPA2B1, HNRNPA3, HNRNPC, HNRNPD, HNRNPDL, HNRNPF, HNRNPH1, HNRNPK, HNRNPL, HNRNPM, HNRNPR, HNRNPU, HP1BP3, HPCAL1, HSD17B12, HSD17B4, HSP90AA1, HSP90AB1, HSP90B1, HSPA4, HSPA5, HSPA8, HSPA9, HSPB1, HSPD1, HSPE1, HSPH1, HYOU1, IARS1, IDH1, IDH2, IGFBP7, IKBIP, ILF2, ILF3, IMMT, IMPDH2, IPO5, IQGAP1, ITGA2, ITGA3, ITGAV, ITGB1, ITGB5, KARS1, KHDRBS1, KHSRP, KIF5B, KLC1, KPNB1, KRT18, KTN1, LAMB1, LAMC1, LAMP1, LAMP2, LARS1, LASP1, LDHA, LDHB, LGALS1, LGALS3, LIMA1, LMAN1, LMAN2, LMNA, LMNB2, LMO7, LPCAT2, LRP1, LRPAP1, LRPPRC, LRRC47, LRRC59, LTA4H, LXN, M6PR, MANF, MAP1B, MAP4, MAPK1, MAPRE1, MARCKS, MAT2A, MATR3, MDH1, MDH2, MGST1, MIF, MLEC, MOGS, MSN, MT-CO2, MTAP, MTCH2, MTHFD1, MVP, MYDGF, MYH14, MYH9, MYL6, MYLK, MYO1C, MYOF, NACA, NAGK, NANS, NAP1L1, NAP1L4, NAPA, NARS1, NCEH1, NIBAN2, NME1, NMT1, NONO, NPC2, NPEPPS, NPLOC4, NPM1, NQO1, NSF, NSFL1C, NT5E, NUCB1, NUCLEOLIN, NUTF2, OAT, OLA1, OTUB1, OXSR1, P3H3, P4HA1, P4HB, PA2G4, PABPC1, PAFAH1B2, PAICS, PALLD, PAPSS2, PARK7, PCBP1, PCMT1, PDAP1, PDCD6, PDCD6IP, PDHB, PDIA3, PDIA4, PDIA6, PDLIM1, PDLIM4, PDLIM5, PDLIM7, PDXK, PEA15, PEBP1, PFDN2, PFDN6, PFKP, PFN1, PFN2, PGAM1, PGD, PGK1, PGLS, PGM3, PGRMC1, PGRMC2, PHB1, PHB2, PHGDH, PICALM, PIN1, PKM, PLAT, PLBD2, PLEC, PLIN3, PLOD1, PLOD2, PLS3, PML, PMM2, PNP, PPA1, PPIA, PPIB, PPM1G, PPP2R1A, PRDX1, PRDX2, PRDX3, PRDX4, PRDX5, PRDX6, PRKCSH, PRKDC, PSAP, PSAT1, PSMA1, PSMA2, PSMA3, PSMA4, PSMA5, PSMA6, PSMA7, PSMB1, PSMB2, PSMB3, PSMB5, PSMC1, PSMC2, PSMC3, PSMC4, PSMC5, PSMC6, PSMD1, PSMD11, PSMD13, PSMD2, PSMD3, PSMD4, PSMD6, PSMD7, PSME1, PSME2, PTBP1, PTGES3, PXN, PYCR1, PYGB, RAB1A, RAB5C, RAB7A, RACK1, RAD23B, RALY, RAN, RANGAP1, RARS1, RBMX, RCN1, RDX, RNH1, RO60, RPL10A, RPL11, RPL12, RPL13, RPL14, RPL15, RPL18, RPL18A, RPL19, RPL21, RPL23, RPL23A, RPL24, RPL26, RPL27, RPL27A, RPL28, RPL3, RPL30, RPL31, RPL32, RPL34, RPL35, RPL35A, RPL38, RPL4, RPL5, RPL6, RPL7, RPL7A, RPL8, RPL9, RPLP1, RPLP2, RPN1, RPN2, RPS11, RPS12, RPS13, RPS14, RPS15A, RPS16, RPS17, RPS18, RPS19, RPS2, RPS20, RPS23, RPS25, RPS28, RPS29, RPS3, RPS3A, RPS4X, RPS5, RPS6, RPS7, RPS8, RPS9, RPSA, RRAS, RRBP1, RSU1, RTCB, RTN4, RTRAF, RUVBL1, RUVBL2, S100A10, S100A11, S100A13, S100A16, SCARB2, SCP2, SCRN1, SDF4, SEC13, SEC22B, SEC23A, SEC23IP, SEC24C, SEC31A, SEPTIN2, SEPTIN9, SERBP1, SERPINB6, SERPINE1, SERPINH1, SF3A3, SFPQ, SFRP1, SFXN3, SH3BGRL, SH3BGRL3, SHMT2, SLC16A3, SLC25A3, SLC25A5, SLC25A6, SLC2A1, SLC3A2, SLC7A5, SND1, SNRPA, SNRPD2, SNX12, SOD1, SPARC, SPTAN1, SPTBN1, SRI, SRM, SRP9, SRSF1, SRSF3, SRSF6, SRSF7, SRSF9, SSB, SSBP1, SSR1, STAT1, STIP1, STMN1, STRAP, STT3A, SUB1, SYNCRIP, TAGLN, TAGLN2, TALDO1, TARS1, TBCA, TBCB, TCP1, TFG, TFRC, TGM2, THY1, TIGAR, TKT, TLN1, TM9SF3, TMED10, TMED9, TMOD3, TMSB4X, TNPO1, TOMM70, TOR1AIP1, TPD52L2, TPI1, TPM1, TPM4, TPP1, TPT1, TRA2B, TRIM28, TSPO, TUBA1B, TUBB, TUBB3, TUBB4B, TUBB6, TUFM, TWF2, TXN, TXNDC17, TXNDC5, TXNRD1, UAP1, UBA1, UBE2K, UBE2L3, UCHL1, UFM1, UGDH, UGGT1, UGP2, USP14, USP5, VAPA, VARS1, VASP, VCL, VCP, VDAC1, VDAC2, VIM, VPS29, VPS35, WARS1, WDR1, XPNPEP1, XRCC5, XRCC6, YARS1, YBX1, YWHAB, YWHAE, YWHAG, YWHAH, YWHAQ, YWHAZ, ZYX
Column: mmc5.xlsx-siPRDX6_SILAC_protein-Gene_names
Caption: Supplementary Table 6Results of the redox-proteomic analysis of senescent cells after PRDX6 knock-down (relative protein quantification)

Paper: PMC8688892 (part 1 of 2)
